Paper: PMC11371541
Gene lists read by software from the paper's tables and supplementary files (Rummagene). Names were converted to human gene symbols, whatever the organism studied; row order is not kept.

Column: v1.xml-Table_2-Gene
Genes (6): AKAP12, ATP2B2, CPS1, NMNAT3, SLC35B4, STEAP2
